Paper: PMC11164499
Gene lists read by software from the paper's tables and supplementary files (Rummagene). Names were converted to human gene symbols, whatever the organism studied; row order is not kept.

Column: aging-16-205853-s001.xlsx-Sheet1-Supplementary_Table_1_The_list_of_MRGs
Genes (51): ALKBH1 ALKBH3 ALKBH5 ALYREF CBLL1 DNMT1 DNMT3A DNMT3B ELAVL1 FMR1 FTO HNRNPA2B1 HNRNPC IGF2BP1 IGF2BP3 IGFBP1 IGFBP2 IGFBP3 LRPPRC METTL14 METTL16 METTL3 NOP2 NSUN2 NSUN3 NSUN4 NSUN5 NSUN6 NSUN7 RBM15 RBM15B RBMX RRP8 SAMTOR TET1 TET2 TET3 TRDMT1 TRMT10C TRMT6 TRMT61A TRMT61B VIRMA WTAP YBX1 YTHDC1 YTHDC2 YTHDF1 YTHDF2 YTHDF3 ZC3H13
